Paper: PMC8806795
Source: Rummagene, which extracts columns of genes from supplementary tables. Genes are given as human symbols even where the study used another organism, and not in the table's order.

Column: KBIE_12_1953310.nxml--GENE
Caption: B-245 beta chain (CYBB) were closely related to graft loss in renal allograft patients (**Table 1**)  The results of Kaplan-Meier survival analysis for 22 DFGsAKR1C2PEBP1ACVR1BATG3ATG7GABPB1SLC40A1ZFP36SLC2A14ABCC1CDKN1AGCH1XBP1SLC2A6TP53MYBBIDDDIT4SOCS1SLC2A3TLR4SNORA16AIFNGCD44CXCL2ATF3CAV1TNFAIP3RRM2NCF2ALOX5CYBB
Genes (31): DDIT4, SOCS1, CD44, PEBP1, NCF2, ALOX5, CDKN1A, XBP1, ZFP36, SLC40A1, RRM2, ATG3, ABCC1, CAV1, CXCL2, SLC2A3, GABPB1, ATG7, ACVR1B, SLC2A14, TNFAIP3, CYBB, AKR1C2, SLC2A6, TLR4, GCH1, BID, ATF3, IFNG, TP53, MYB

Column: KBIE_A_1953310_SM0652.docx-0-Gene
Caption: Supplemental Material  Click here for additional data file
Genes (6): RRM2, GABPB1, CDKN1A, CAV1, TLR4, CXCL2
